Paper: PMC6839454 (part 1 of 2)
Source: Rummagene, which extracts columns of genes from supplementary tables. Genes are given as human symbols even where the study used another organism, and not in the table's order.

Column: kca-3-kca190051-s005.xlsx-Sheet1-24_hr_up
Caption: 594 and 997 genes were up- or down-regulated, respectively, compared to control (Fig. 3A) (**Supplemental Table 5**)  Supplementary Material  Click here for additional data file
Genes (522): TMED8, RIC1, PAGE2, GNG3, SLC11A1, SUPT20HL1, LEAP2, NPB, TCF20, MAPK8IP2, ANKRD61, ADCK1, HSPA6, ACTL6A, SEC14L4, CRACR2A, SLC30A1, C9orf72, CFAP221, USP18, LCOR, TGFB1I1, MAP3K4, FAM222A, ZNF33A, SLC28A1, WDR62, MX2, RCAN2, ZNF20, SLC16A5, NRIP1, SYT11, POC1A, DNAJC6, CLPTM1, NFIB, OSR1, DSEL, CEND1, NAPEPLD, KIRREL1, HPSE, ZNF138, OASL, DNMT3L, DNAJA4, CXCL10, SLC25A52, KCNQ5, H2AC21, SYT15, ZBED6, ZNF28, POMK, ITGA10, PRDM1, PKP2, HHEX, ARL14EPL, KRTAP5-1, MMP16, ASXL2, DENND10, TMC7, H3C2, ZFYVE9, AQP1, ZNF605, MBNL3, CLCN2, ZNF273, LPAR4, HACD2, NCKAP5, ZFP3, ACSS1, CDYL2, CASP10, PARD3B, GALT, HSD17B6, LSR, EDA, CXorf49, TMEM238, PCDHGB2, UEVLD, AOC2, TIPE3, SLC9B1, UFSP2, PDGFD, CCDC30, TRAF3IP3, NAA11, ARL10, ODAD1, KATNAL1, ARK2C, AKAP7, RB1CC1, SNAI3, EFCAB10, ABCB9, MCOLN3, VPS54, TESC, ZNF222, LGALS4, PCDHGA4, DYNLRB2, LPP, PI3, LDLRAD3, C2CD3, DNAAF2, RCOR3, AKAP9, CLEC4A, ANAPC11, KRT7, VMO1, TRPV4, AKAP13, PPP1R12C, MEST, RAB27B, TRMT9B, TMEFF1, LNPEP, ATP6V0D2, SMCR8, NOG, VEPH1, MADD, CMTM1, SGK2, ZNF280A, HRNR, TAS1R3, PIMREG, RPP14, CIDEC, UBE2L3, C19orf18, ALKBH2, PREPL, ANKRD30BL, PELI3, ZNF460, PRSS27, H3C4, SPATA25, PLIN1, RORA, PINLYP, PLSCR4, TTBK2, GBX2, ZNF529, BRSK1, LRIG3, PRKAR2A, ZNF761, PYGO1, MTX3, MT1M, FZD9, FNIP2, GNLY, ZCCHC18, ADCY10, TSTD3P, SERPINB7, MVK, ARNT, B4GALNT2, KLLN, PCDHGA11, MSH4, AGFG1, TEDC1, H2BC13, MGARP, PPIP5K1, ZNF630, CD274, NSD2, MZB1, SCD, WDR72, PHKB, TMEM127, PCP2, WASHC2C, KIF26B, H4C1, CRIP3, TTLL13, KIF16B, IRF5, TNPO1, RC3H2, SPINK13, AADAT, HELB, C19orf12, MTMR3, MACF1, PCSK6, RAB18, ACSL5, PLAC9, NXPE3, APBB1, KLHL11, LRCH2, NOXRED1, H1-5, ZNF8, PCYT2, PTPDC1, S100A5, MTRF1L, TTC9B, GCNT2, CYP26A1, COX8C, INSL5, DYRK1B, MT1HL1, TUG1, FBXW10B, RAB43, TCF7L2, ARFIP2, ZNF785, SYNJ1, SPAG17, SLC1A3, NSMF, MTCL3, PTGR2, PRR29, GPT2, UBXN6, SMG1, CEMIP, PPA2, ACTBL2, MED1, DIPK1B, PPP1R21, DENND4A, TOMM20L, TFDP3, SPATS2L, SETBP1, GON4L, ZNF611, LCN2, C12orf60, H3C10, TLR6, PAX6, MINAR1, SLC46A2, NBL1, AKIP1, SLC22A1, MIA2, GNRH2, STEAP1B, MCTP2, ZSWIM8, GXYLT2, ACBD5, TSSK4, PRH1, FGFR2, ZNF501, ZFAND4, H4C3, CNOT9, MRM1, USP15, DIP2A, BMI1, TAFA3, HMGCS1, OAT, C4orf46, PCDHGA10, H2BC18, ZFAT, NCR3LG1, PLEKHH3, MT1F, NEK3, LAT2, DCAF17, SMN1, FBXL18, SLC10A5, MOSPD2, KCNJ11, TGFBRAP1, CAPN3, MYH11, PDPR, DRC3, H2BC12, RPGR, IL12A, OGFOD3, TLCD5, GAB2, C1QTNF12, CHN1, PHOSPHO1, ICA1, FMN1, BATF2, KLHDC9, DDAH1, GJC2, TENT4B, ARHGEF3, RASA2, SPINK1, ZNF676, AK8, NSFL1C, ARMCX3, OSBPL6, HESX1, AFTPH, PRXL2B, IGFBP2, MTERF2, RREB1, PKIA, PLBD2, TAS2R5, CXCL1, PCSK9, PNMA6A, SYNRG, AGL, ASB12, FSIP1, CEP41, DNA2, AP4S1, TXNRD1, MFSD1, C7orf25, LIMS1, SCUBE2, DRICH1, ITGA2, PPP1R12A, ZNF732, RBP7, HOXB13, GAS2L3, ITGA2B, AOC3, IL6, SRMS, SNX12, PRRX2, SLC30A4, HIGD1B, FITM1, ZNF695, PPIAL4C, NUDT8, CASP2, MKNK1, ZC3HAV1L, ZKSCAN8, SHPRH, USP6NL, STXBP5, RIMBP3B, OOEP, DNAJC28, ZNF726, TPPP3, ZC2HC1C, BBS9, CPO, DOCK5, ANKRD54, UBE4A, HIVEP2, ZNF891, SPDYA, DDI2, CALCB, ZNF551, EME2, LAMTOR3, MAGED4B, GRK4, CYTH2, ZNF502, TMEM178B, ACSS2, CLVS1, RAD54L2, AGBL3, PLCB1, ACBD4, USP20, CRYBG3, ERV3-1, FAM3B, CHAC1, TBC1D16, TRPC3, IGFL1, IFNAR2, ODAD4, UBXN10, KHDC1L, H2AC13, IFT56, GAN, NPW, GPR85, RNASE4, RGPD1, C1orf52, ST7L, PTGS1, RAI2, WDR31, AGO3, H2BC17, SAP30L, DET1, PPP6C, RAB17, GALNT4, CAMK1D, MAPKAPK5, PACSIN1, FUT2, MAP3K12, PTGER1, SLC6A6, MINDY1, REL, MICAL3, PPIAL4A, GJC1, PRDM5, SLC10A4, ADARB1, RNF32, LDLR, LTB4R2, RASGRP1, PLA2G3, CFI, FLT3, HOXA1, HOXC13, FOXD4, SAXO4, ARID4B, CCSAP, RSRC1, PPP2R1B, S100A4, PPARGC1B, ZNF729, ACER2, OR2A4, P2RX5, PLAC8L1, CDK15, B3GALT5, MARVELD3, C1QTNF9B, H2AC17, DMAC2L, TP53TG5, PLEKHB2, GRIK5, BAGE5, NEFM, TEF, PCDHGA6, IFNE, EPHX3, ADRB2, NPTX1, PFKFB2, TAS2R14, SLX4IP, ANK2, TFCP2, PNPLA3, SOX15, ULBP3, FRMD3, TBC1D2B, IGF2, TUBB1, PACRGL, GAS1, NCOA2, PDPK1, ZDHHC3, CDC7, C11orf86, FNTB, GPR27

Column: kca-3-kca190051-s005.xlsx-Sheet1-24_hr_down
Caption: 594 and 997 genes were up- or down-regulated, respectively, compared to control (Fig. 3A) (**Supplemental Table 5**)  Supplementary Material  Click here for additional data file
Genes (801): PPP1R36, TERT, TMEM240, PPIAL4A, SAA2-SAA4, TRIM29, ENOSF1, CLPSL1, C5orf63, ZFAND5, TMEM52, AFP, UGT3A2, ASPSCR1, POU3F4, TSPO2, NR4A2, LPAR5, HSFX1, PROCA1, AFAP1L1, PRTFDC1, KCNJ8, STARD5, CCDC160, DZIP1, CARD14, PLA2G1B, ZDHHC19, IFTAP, NPPC, H4C16, TSPAN8, SPRR1B, HBA2, CLDN14, RELL2, NRXN2, RFTN2, TAFA5, CPNE5, COL26A1, SMIM8, SSX4, ISM2, ANGPTL8, PRKCZ, DRC5, ARMH1, TMEM177, UGT1A3, TTC39B, CNOT4, B9D1, TM6SF2, C20orf141, OLFM2, PAIP2B, LCE5A, SPINK5, FAM170B, CAMK2D, MPDU1, THTPA, SLC2A10, ZNF334, NIM1K, FZD3, TMEM169, SLC7A8, ZNF805, NUPR2, GPRASP3, CTIF, RASA4, FAM47E-STBD1, MDFIC, CLEC3B, NRF1, KCNMB3, SDCBP2, GTF2H2C, SCARF1, LAYN, NCALD, LDB3, PAQR6, DYNC2H1, CITED1, HPX, IRF6, SPRR2A, FBXO32, TROAP, ARL6, KCNJ4, ARPIN-AP3S2, CTSV, CLGN, POU6F2, RAB34, RBM14-RBM4, RGS10, ADA2, FMOD, TOR2A, KIAA0319, MYL7, TP53TG3D, BANK1, ZNF534, GLYCTK, GJC3, TEAD2, PPP1R9B, CAPNS2, ERN2, MARF1, FUT7, TRAF5, CARS1, SYNE4, SLC23A3, GALK2, PCDHGA7, HSPB2, NHERF2, PRAP1, ZNF829, STAP1, NKAIN4, FANCB, ETV7, BHMT, CCDC81, MOB4, ANXA8L1, MAPK10, LDHC, NKX2-8, CLPB, CLPSL2, NBPF3, ZNF620, MYL4, DYNLT2, FHIT, WFDC10B, ZNF398, CHD3, HAVCR2, TIGIT, PRPSAP2, TAS2R31, CPAP, FAM209A, SLC30A6, CEACAM1, CYP2C18, TEX38, SPACA5B, PLAC8, SMARCA4, SEMA4G, P2RX7, KREMEN2, FXYD3, KCNRG, CENPS-CORT, NXT2, MISP, CGB5, TEKT3, STRADA, NIPAL1, PLEKHN1, MUC1, FLNB, ZFPM2, QRFP, ROBO1, SCN5A, TMEM266, SLC16A6, KCNF1, KCNQ4, ALDH1L1, ETV2, CCL19, ARSG, HYAL1, SIX2, C8orf34, SLC35F4, EIF1AY, AHCYL2, AZU1, KLB, TCEANC, KRT79, IL18BP, ARL9, NDUFB11, HOXD1, SAXO3, GGN, MASTL, CD209, MATN4, CCM2L, RINL, ZNF30, ZNF540, CATSPER2, ZFYVE19, DOCK2, GNGT1, CCDC74B, CCK, SPMIP3, CCN6, ART5, MAP2, SLC2A4, NPL, ANKRD11, ATP13A2, ZNF610, CCNA1, TGFBR3L, MAGED4, MPL, TNFRSF18, PIK3IP1, KCNH2, INKA2, HOMER2, TRIM69, REEP1, CARD16, GPR19, CHFR, MT1E, VSTM5, IL37, CALB2, APBB1IP, OR4F21, RGS16, TPSG1, ZNF347, CCDC163, DMGDH, CYP26C1, GLTPD2, VPS51, PDLIM3, PARVB, MCC, DDHD1, FAM184A, NHERF4, FAM180B, C4orf36, SNX10, RAB44, APLNR, SERPINA3, RS1, GDPD1, COG2, TNFRSF11A, KCNK7, FCGR2C, PCDHGA8, CBY3, PDE6G, FBXO15, DNLZ, MAP1LC3A, IKBKE, EMILIN1, NUDT7, CUL7, ATG4A, CTU2, TMEM130, HNRNPH2, FAM3D, RASGRF1, GML, PROC, SPMIP6, ELANE, CEP15, ABTB1, TUBD1, PALM3, LCN12, UCHL5, COL17A1, DLX6, BAALC, LSMEM2, ITGA7, ARMS2, SERPINA6, TOP1MT, DPPA3, TXNRD3, MFAP3L, MMP1, LYNX1, TMEM107, FBXO44, CHEK2, SPATA12, BBIP1, FCGR2A, ZYG11A, AKAP14, ADAM28, TIRAP, GIP, GDF9, GPAT2, EFHD1, TMEM191B, BEX5, CHRDL1, LRCOL1, APOBEC3H, FLVCR2, CTSE, SSUH2, USP43, KRT32, FAM185A, DNAAF8, JAK3, GDAP1, AIFM2, RABEP1, LCE1D, LZTFL1, TREX2, PRSS1, C11orf91, ENO3, CALHM2, GLDN, GOLGA7B, NHLH1, PCDHGA5, ANXA8, CYP3A7-CYP3A51P, ZMAT4, CFAP144, MYH13, TAC1, PDE2A, CLEC11A, TNFSF13, SLAMF8, ALB, FBXO21, PRSS36, INCA1, KRTAP5-10, LRRC24, SIRT5, ZNF837, GSPT1, ABCA2, NIPAL4, HSD17B3, GPM6B, RPS6KL1, SELENBP1, SULT1C2, SLC12A2, LRTOMT, C11orf96, H2AC12, EGR3, GNA14, ANKRD24, PRSS57, TP53AIP1, RABL2B, NUBPL, CACNB2, GPBAR1, JOSD2, CPT1C, CFAP251, GRAP, H4C9, RGS4, KRT16, GPX2, CPA6, PMS1, APOA1, OR7D4, FBXO24, HDAC10, GLIS1, SBSN, GK3, DERL3, RND1, BTNL8, NEDD1, H3C12, HSD11B2, OTP, VIPR2, MED24, AURKC, SLC9A9, SLC45A1, PRRT4, PHF7, SCGN, SULT1A1, PIDD1, TH, PDE5A, CRYBA2, SCN2A, TSGA10, RSPH9, PAN2, TMEM38A, H2AB3, KRTAP2-4, LCE2D, LYN, C17orf107, P2RX6, EPN2, SBNO1, YBX2, CACNA2D2, FOXA2, MSRA, FTCD, TP53BP1, DCTN2, RPS4Y1, APOA4, CLEC18C, RHD, AFAP1L2, SLC25A24, SCARF2, ZNF286A, SHOX2, OXT, ZMYND10, PYHIN1, MEIG1, RBFOX2, PTPRU, PEX11G, DUOX1, ENKUR, LDHD, DNAL1, FNDC5, DNAI7, SYN1, TMEM135, CACNA1C, SLC6A12, FAM81B, H2AC11, GPR15, HYPK, DCLK2, CFAP210, SLC38A9, RPRM, SP5, AMZ2, CSTA, MAD1L1, TBX6, TMEM8B, NR1I3, ZNF221, GLRB, CNN1, LOXL3, CPN2, ZNF613, IFI44L, INAVA, OSR2, IFT74, SNURF, ADAM22, DPYSL4, XAGE1B, RAMP2, KY, SYNGR4, SIGLEC9, BMF, NME1-NME2, CFAP157, BAGE4, HDX, ATP1A3, C8G, ATP8B2, CCR10, HAUS2, FANCC, NGLY1, MAGEC3, RUNDC3B, H4C11, H2AC15, KRABD4, CCNP, CDC42EP5, RABGAP1L, DRC9, ZSCAN1, PICK1, PSMC3IP, SP6, LRRC49, RNF112, CREM, C16orf46, CA11, RBP4, KMT2A, CFAP141, SLC5A2, WARS2, TRIM13, HNRNPR, TIMD4, RSRC2, KLRG1, TBCK, SCN4A, LY6K, PSMG4, ADD2, STPG3, SULT4A1, VNN2, IZUMO4, BEX2, SFTPD, KIRREL3, CH25H, KLK13, LYRM2, RWDD3, TIGD3, CIMIP2C, UBOX5, GPR87, ZSCAN31, GOSR1, TFDP2, CLDN24, PMEL, ABHD1, TFF2, IL36G, ARL13B, HNMT, LRRC36, SAXO2, GUCY1A1, GRIA3, TTYH2, POC1B-GALNT4, ATP5MF-PTCD1, ARRB2, MYL9, ADAMTSL4, TNNT2, MYCN, ICE2, RFPL3, CHL1, RPGRIP1, C9orf43, POLR3E, PLPPR5, RBP1, DYNLT4, MAPK15, THY1, PSD, IL17RE, TAFA2, SMPX, PRSS35, RASD1, POU2F1, CST6, CORT, UQCRH, FYTTD1, LLGL2, STX19, SACK1C, PPM1E, CAMP, VSIG8, MATK, PTPRN2, SP9, TNFSF12, CCBE1, KRT13, ASPM, GPHN, SYNGR3, NR1H4, FXYD1, ARHGAP33, CCNB3, DROSHA, H4C15, TMPRSS2, TNK2, NOSTRIN, BRSK2, LRRC43, IL6ST, BHMT2, RFESD, UGT1A4, ATG9B, TAGLN, PTAFR, PLEKHG6, DPH5, MFAP5, HAUS8, CD52, GDPD2, FNDC11, TAC4, PSG3, BMP4, SCN3A, ASIC1, C11orf65, CMKLR2, TMEM232, LMOD1, CYP2C9, FST, WDR83, ASAH2, ASB16, SLC52A1, CD101, PALM, ANK1, RNF212, B3GAT1, CRTAM, VSTM1, NAP1L2, SH3GL2, DHFR2, HBA1, RGL3, PPEF1, COX6B2, SCYL1, PLCXD2, DAPL1, ITIH4, WNT11, TIE1, HOXC11, FBXL20, COL11A1, PDE9A, ASCC1, KYAT1, TMEM139, PPM1M, WFDC10A, H2AC25, TRAPPC13, FOXO4, PSG5, SLC29A3, FMO5, SOAT2, PSCA, SUN2, RLN2, HOXD11, NFATC1, GPR155, PDGFRB, TLR1, HDGFL2, SYCE3, SAFB, SLC38A11, PODNL1, SLC16A11, GK, ADIRF, RAMP1, S100A14, CCDC77, CYP4F3, GPER1, KIAA0586, ENPP2, RASSF6, WNT3A, SYAP1, CPEB1, POLE2, KCNV1, ARHGDIB, OSCAR, RPS4Y2, TEKT4, RTN1, ZMYND15, TP53TG3, ATP2B3, TRPM4, LYPD3, TNNC1, STEAP2, GCK, ABO, PGBDF, RFC1, ADGRF3, DPP8, FAM25A, C2CD4B, BRCC3, CYB5D2, FETUB, TNNC2, PDCD1LG2, ATE1, CCDC185, FBLN5, SHC1, CD247, RORC, TMEM218, COL13A1, VN1R4, PNLDC1, PIP5KL1, ADM5, PSEN1, TMIE, PTPRB, ST6GALNAC5, LRRIQ3, TTYH1, CHURC1-FNTB, GOLGA8G, HMX1, CLDN11, CD300C, IL11, TAF15, DRC11, FGF13, TSPAN7, ZNF865, STARD3, SMARCD3, SPIN2B, GPRC5D, NUP62CL, LTBP1, DIO1, CES4A, CRIP1, CACNA1A, ZP1, NDN, CCL25, NDUFAF5

Column: kca-3-kca190051-s005.xlsx-Sheet1-48_hr_up
Caption: 594 and 997 genes were up- or down-regulated, respectively, compared to control (Fig. 3A) (**Supplemental Table 5**)  Supplementary Material  Click here for additional data file
Genes (986): RELN, HABP2, ZNF529, GFAP, AP1B1, CPNE1, TFAM, PCDHB5, NSFL1C, PDPK1, DPY19L2, MGST2, SP6, CACNB2, GSTM3, WDR62, CLSPN, ATP5MF-PTCD1, TSLP, KCNK12, PSRC1, MANEAL, STX11, LRFN1, ANKRD9, ODF2, KY, APOL4, SPDYA, IL18BP, LSMEM2, LCN12, CASP8AP2, NAP1L2, SPOCD1, ZNF704, PCSK1N, USP20, DUSP6, CAMK2N2, H2BC3, PORCN, H2AB3, ZNF233, OR2A25, PEX19, PAK3, EML5, SMARCA1, GAS1, DMD, CCDC17, AGO3, PROZ, MSS51, LONRF2, CINP, CST2, AK3, FDXACB1, SAA2-SAA4, TMT1A, ZNF398, SERPINA3, TNNI1, IFT20, C3orf80, RANBP17, FNIP2, OAS2, C1orf159, CABYR, HPCAL4, HMGN3, ACTRT3, MAPKAP1, ITGAM, POLR3H, DOK5, RNLS, DENND10, ATG4C, APOC1, KLC4, AGO2, MX2, RAD54L2, CLDN1, FMR1, FBLL1, NRTN, SIGLEC9, HYOU1, KCNJ15, CNNM3, SCOC, ARMC10, NEFM, RGL4, IKZF5, ALKAL2, FCGR2A, ZNF746, BTBD9, STX10, SEMA6D, SRPK2, CARD16, TMOD1, ALDH1A2, RRS1, ANTKMT, MKRN2OS, MOK, SYCP2, ZNF668, DUSP2, PSMA3, DNAJA4, GRAMD2A, ABHD10, MINK1, RHCE, ZFPM2, KHDC1L, TEF, OPLAH, NT5E, TK2, IFT88, RALGAPA1, FA2H, TCF20, BTBD16, NDST3, XAF1, IRX2, CLDN10, UPK3BL1, DAPK2, ACAD9, SRSF2, HIGD1A, URB2, PLAAT2, ZNF839, SBNO1, UBAP1L, NDFIP2, PCDHGA6, CARD6, PCDHGA5, CEP78, MAMDC2, ATG7, NKD2, GJC2, SLC9B2, OAS1, ZNF586, RPP40, C8orf34, LRGUK, GGN, CCDC85B, TMEM135, TEAD2, TLE5, MAP2, AFMID, CD300C, PTGER1, PRH2, SLC47A1, SLC2A11, RABL2B, ZNF551, BDKRB1, STX3, HIF1A, SGK1, RGP1, LAT2, EGR3, ZBTB49, FUT3, PTK2B, CEP152, TSPAN15, NUDT7, PHOSPHO2, C11orf68, EEF2KMT, GMEB1, INSL5, AMD1, RHBDL3, TTPAL, BICDL1, HSPA6, DNM1L, NPAS1, HYPK, RASGRF1, MICOS10, RASL10A, MAX, CIART, HIP1, IKBKE, CC2D2A, TFDP2, PDE9A, CELF4, AKIRIN1, MFSD1, BNIPL, ISM2, RHOV, USP45, DRD4, ZNF347, ARHGAP44, ZNF689, BCL2L11, C1QTNF12, HHLA2, GPR34, SCNN1B, ARHGAP45, SERPINB8, SLC38A7, DNA2, ROPN1L, MARK2, C1orf216, PTRH1, ELAC1, POLD1, TIPE3, UGT1A3, PELI2, KLB, PATL2, CCNE1, SLAMF8, TRIM34, BORCS6, MIA2, RHCG, BANF1, PLEKHB1, FGF18, RIOX1, MUTYH, RBPMS2, USP49, ZNF623, PRSS57, LRRC56, TNFSF12, SIAE, CHEK2, FNTB, WDR1, SMARCB1, PSMC4, FANCB, HOXB13, KLHL23, ADGRA2, LYG1, IL34, PAK4, RADX, PPP5C, HDAC8, FKRP, MNAT1, RARB, LYSMD2, CLTRN, LSS, PCBP4, PNPLA8, SH3BP1, ADCK1, CLGN, ATPAF1, MIB2, CLPTM1, PCDHGB4, CCL27, BTBD19, GIPC1, TYMP, SLC25A33, FOS, TBXAS1, PNLDC1, TMEM86A, HYCC1, ST8SIA1, COP1, TSGA10, AP4E1, PRMT6, CHST4, EPB41, SHTN1, HOXB5, TP73, GPRC5D, GPD1L, EPHX4, ACTR3B, AP5S1, PDHA1, FAM47E-STBD1, CDYL2, ASIC1, VNN2, EIF2B3, TMEM25, NCR3LG1, SPRTN, TRIM33, KIRREL3, STS, ENTPD2, SLC52A3, RAB34, NABP1, TBC1D16, PHLPP2, NLRP3, NOXA1, ANKLE1, LYRM9, KLLN, EFCAB6, GOLGA6L10, PKLR, NRCAM, MED31, SLC46A1, ZNF493, FAT2, PCYOX1L, RIMBP3, MYO9B, HDX, RNF182, PDLIM5, CDC25A, NIF3L1, KNL1, MPP2, NATD1, BORCS8, UBQLNL, UGT2B4, ADAMTS14, CCDC81, ALDH1L1, PARD3B, ACTR3, ZNF268, HNRNPLL, TBX6, MOB4, SLC16A5, MICAL2, APOE, ZNF891, ASRGL1, APIP, RCAN3, BMF, ANKS3, MAMLD1, CSNK1G3, PANK1, MPZL3, PCGF6, LAMP3, ACOT2, FHIP1B, YY2, GNG4, POMK, FAM153A, CHRNE, SCX, GNG3, ICAM2, CSF2, ZCCHC18, HACD1, HCCS, MINPP1, PNMA3, BANK1, NCKAP5, PRXL2B, RPGR, RBFOX1, ZNF418, TTLL7, ZNF785, EPB41L1, PWWP2B, GBX2, GLYCTK, CCDC107, ETF1, FAM151B, ADAM15, MED4, PRAP1, FAXC, PHF20L1, OAZ3, HSD11B1L, EPHA4, C1QTNF1, SLC23A3, YAF2, SCN3A, FICD, UGT1A1, AP5M1, BMAL1, PLEKHM3, RELA, MORC4, HOXD4, SLC25A24, USP15, MICAL1, PCDHB15, FCRLB, GAS2L1, PKD2L2, FTCD, DNASE1L1, SSPN, ITGA4, RFPL3, TMEM150C, CDK2, ANKRD26, NRP1, SEMA3A, ENG, PRICKLE1, ZNF710, CALB2, C17orf100, PCDHGB7, GLIS1, NHERF2, SLC29A3, MACROH2A1, GCSH, ANKRD34A, KLHL4, FBLIM1, OXCT1, ATP2A3, TECPR1, GAL, UEVLD, RGCC, G6PC3, TIMP4, PSMG4, CAPRIN2, DHPS, DDX11, SLC27A4, MYLK2, SH2D2A, CKAP5, CCNO, ANKZF1, FYN, ZNF597, ADAMTS9, FAM110B, SLC30A7, TMEM121B, PLCG2, TMEM59L, THOC5, BBS5, MPP7, PSMD1, PUS3, CFHR1, ARHGAP6, ZNF703, USP39, PCSK6, SRMS, GPHN, CES4A, TEAD3, ANKRD7, ARHGAP31, C4orf46, ZNF385A, DDIAS, IL1RN, SNCG, CFAP45, BLCAP, CD99L2, PCDHGA8, CMPK2, POC1A, TMEM218, IFIT3, ATF2, EIF1AD, DLGAP5, BHLHA15, SLC4A3, MT1HL1, RMND5B, CD302, SAXO6, PALM, GDA, LTBP2, LRRC69, JAM2, IRF5, DICER1, ANKRD44, LGALS8, NUTM2A, CRY1, SLC39A1, ULBP1, ZNF284, DPYSL4, SLC25A53, MAPK7, NDUFAF5, NEK1, CD274, ALKBH2, ACBD4, SAMHD1, FUS, USP6NL, OCLN, NFYC, ARSA, SLC46A3, SMURF1, BMP6, MAB21L1, ASB13, ZNF573, SHROOM2, RMC1, SLC2A8, CXCL12, CNIH2, CHI3L1, DEPDC4, ZBTB8A, IFT74, SIX4, MZB1, ADGRF3, CDIN1, PCDHGB1, CRYAA, TPM4, OPHN1, NBEAL2, HAUS2, STARD13, ACD, RNFT2, MATN1, HSH2D, BCL7A, CORT, ASTN2, EDRF1, RNF208, ZNF761, ZNF296, FKTN, ZNF575, TTC39B, TREM1, ARPC4, DYNC1I1, CHRDL2, ZNF169, ANKRD2, MAML3, HOXA11, GYS1, MCF2L2, SLC16A7, FASN, LYPD6, PRAF2, KCNJ2, INO80B, JDP2, AP4S1, MROH8, SRCIN1, SMARCC2, LOXL3, MRPL52, CDC25B, IQGAP2, SLC2A5, TMED8, PLAT, HCFC2, CD9, S100A3, ASNS, NCALD, BRD8, SLC6A12, APBB2, PFN4, STAMBPL1, MMP3, SSBP3, ASB12, MYH15, STIMATE, CA13, RBBP5, SLIT3, PLEKHO2, HNRNPH2, C17orf67, EPHA10, CLEC18A, APLP1, CLIC2, THAP10, LEF1, ZSCAN31, LRP8, CPEB2, DNAJC28, NECTIN3, SOD2, TSTD3P, ART5, NIPA2, ACTA1, NASP, CNTF, TP53TG3D, FAAP20, ACOT11, NRXN3, AVIL, ABI3BP, FANCE, DNAH17, SNPH, RALGPS1, SPDYE2, ARID4A, TFPI2, UGDH, BTC, ATRNL1, ELAVL2, PNPLA4, CNOT9, CCDC3, RAB27A, RFX5, DLG1, DPH5, SARM1, TSPAN11, GRK5, NICOL1, RHEBL1, CXCL5, GALNT4, PLA2G3, TMEM61, PEMT, MYCBP, NSUN5, DCXR, TUG1, RMDN2, NKIRAS2, SEPHS1, MTNAP1, KRTAP5-1, MPPED2, CHIC2, MTHFSD, CCND3, SPDYE8, FOXC2, GAREM1, NCOA3, WDSUB1, NME7, PIP4P1, SLC14A1, CDK12, ANKRD54, MMP23B, MAL, GSTM5, TBC1D15, NOX1, BMP7, NBL1, LRCH3, DIO1, HOXC9, ADGRG1, PIGF, FZD3, ADAMTSL5, BRICD5, SGO2, STON2, MAEA, SLC38A9, POU2F1, LHX2, C5orf63, STRN4, PTX3, PET100, IFFO1, BEAN1, GJA4, UCHL5, KCNIP2, WDR4, LYNX1, TRMT2A, SLC39A13, TCEAL5, PVR, FGGY, DHFR2, VASH2, PCCB, PRSS8, DRC3, DGKZ, UPF3B, KLC2, GHDC, LZTFL1, NFU1, CNTNAP3B, DALRD3, ISL1, PIP5K1C, APOBEC3A_B, ENY2, PEF1, PASK, PSME3, WIPI2, UPK3B, C1orf53, GJC1, H2AJ, WFIKKN1, ATG4A, PDHB, CCDC150, RAP1GDS1, CPLANE2, SRPX, TRA2B, ZNF837, GAB3, AKAP3, WLS, CASP9, ERN1, GNA11, LRRN2, GJD3, PAX2, DDX3Y, CDH26, MGAT2, DLX3, KCNE5, ZNF474, STOX1, CSGALNACT1, CD101, FBXO2, PAPPA, POPDC1, CFAP263, TM6SF2, SHH, SUPT3H, ENKUR, EEF1D, C3orf52, TMPRSS5, STAG3, UGT8, MLF1, C16orf46, MMP9, BRD7, CLEC18B, ZNF559-ZNF177, CCDC13, CNNM1, DDX54, GTF2H2C, XIAP, TRIM50, TMEM200C, B3GNT8, TMEM151A, CHAC2, PCDHGB6, ARID4B, CABP4, TRAF1, NXPE3, TNFRSF11A, PPIAL4A, ARC, NPY1R, P2RY2, ZNF880, RIC3, MSANTD3, TRAPPC6A, OSCAR, PGBD1, PCSK9, ZFYVE27, PHF7, SLC30A4, PDCD1LG2, GAS2, KLF16, ARHGAP4, MPRIP, MAGED4B, KCTD11, CHCHD7, IMMP1L, TAF1B, ANO7, PRH1, C19orf73, SNRPC, AGAP4, TNNI2, PCDHGB2, ROBO1, PDE5A, RSU1, SLC38A3, MPHOSPH6, EVA1C, SLCO3A1, UHRF1, SLX4, S100A4, LIN7B, PCDHB7, GRHL1, MPP1, PNMA6A, AHCYL2, KCNAB3, PITPNM1, LDLR, MAP3K9, FZD8, ACSM4, SLC10A5, METTL21A, ALG13, SECTM1, VPS29, PDLIM4, ZNF865, MORN4, SLCO5A1, DDIT4L, ZNF273, LRFN3, FUT2, C19orf12, NLRC3, NUTM2D, CYP27B1, RGS4, CHFR, FAM229A, ADORA2A, SPEF2, RRM2, TCAP, CNR1, MTFR1L, DHRS1, RCHY1, DKC1, DNAH14, ZNF557, TCEAL9, ADAP1, GNAL, CLDN16, CHKA, CACNA1C, DSE, SAA2, FBXL16, ZNF221, ZFAT, ZNF285, NUBPL, CALML4, GSTT2B, IKBKB, MYNN, PML, GRIN2C, CDK11B, PEX11G, NBPF3, AFAP1L2, SOWAHD, SLC10A3, SCML1, MT1M, KIF15, CCDC120, MYB, DPP3, THEM4, CORO6, RTL5, ZFAND2B, MT1F, PLIN3, SCNM1, SERPINA6, FRZB, SPATA25, EIF1AY, GK5, MAPK9, ZNF2, DRP2, ATP13A2, ZNF114, DOK3, FOXD4, RGS19, GLRB, RNF4, FAM3A
